Gene lists read by software from the paper's tables and supplementary files (Rummagene). Names were converted to human gene symbols, whatever the organism studied; row order is not kept.

Genes (208): THEMIS2, H1-4, SQOR, SLC12A7, ISG15, GCH1, TNIP1, HELZ2, IRF6, IRF7, JAG2, IRF9, DDX60, MX2, DDX60L, WARS1, PML, NUDT4B, CFH, ESAM, PCDH7, SLFN11, STAT2, PARP14, B2M, ANGPT2, HLA-F, SEPTIN5, TNFAIP8, OAS2, ZFP36L1, FBXL15, ICAM1, PARP9, UBD, IFIT2, TYMP, FABP4, CXCL11, PPDPF, TNFRSF10C, PSMB9, OPTN, CPN1, ROBO4, VCAM1, CXCL10, MLKL, NFKB2, CXCL9, EPSTI1, CCL20, APOL3, GBP7, TNFAIP3, SP100, MMP1, HAPLN3, TBC1D1, TAP2, TNFRSF10D, KDELR2, APOL2, CMPK2, UBE2L6, HFE, RIPK2, HLA-C, CASP1, GSDMD, BST2, JUNB, HLA-B, EMCN, RAB6B, POMP, LRCH2, NOCT, LIMCH1, HLA-A, CTHRC1, F2R, IL33R, CLIP2, OAS1, TCEAL3, EBI3, RIGI, CIB1, NDRG4, CASP4, BCL3, IFI30, SECTM1, VWF, SOD2, LIPG, APLN, CX3CL1, IFI35, PDCD1LG2, APOL1, PDCD4, PLA2G4C, IL15RA, LGALS9, CALCRL, TAP1, JAK3, SELE, UBTD1, TEX44, OAS3, CXCL1, ESM1, CSF1, STAT1, NUB1, LAP3, PTGS2, RIN1, DTX3L, UGCG, NNMT, TIFA, MANSC1, CTSB, TRIM21, STING1, LGALS3BP, SLC29A3, GBP5, CD38, ICOSLG, CDC42SE2, ADGRF5, NR2F2, STAT5A, ISG20, SQSTM1, PARP12, TNFAIP2, GBP1, ERG, GBP4, CCL5, PANX1, TMEM181, SP110, LAMP3, PTGR3, CDC42EP4, TRAF1, SHE, NMI, RRM2, IFIT1, CD47, CLEC14A, CTSS, HSD17B11, IFIT5, SAMD9L, PLEKHF1, PSMB10, IDO1, ABCB11, HLA-DRA, IFIH1, SDC4, COX6A1, RELB, RNF213, SLC15A3, DNAJA1, PSME2, GBP2, RHOJ, PARP10, SLC7A2, SAMHD1, HLA-E, LDLR, HYAL2, FUCA1, PLSCR1, CA13, ZFP91, IGFBP4, CLIC2, RBCK1, CSF2RB, IFIT3, OASL, CD40, APOC3, CD74, STX11, SLAMF8, TRAFD1, TAPBP, MX1, ADAMTS4, SLFN5, IFI44, IRAK2, CD274, IL18R1
Column: mmc2.xlsx-Mix_inhibitedby-Genes

Genes (178): PARP12, BCL3, EBI3, RAB6B, IRAK2, LIMCH1, TMEM181, GBP1, CLEC14A, F2R, CDC42EP4, CDC42SE2, JAG2, TYMP, IFI30, RNF213, HLA-A, ANGPT2, PTGS2, PARP14, HLA-E, IRF6, HELZ2, EMCN, IFIT1, APOL3, GBP2, SECTM1, IL15RA, OAS1, LGALS9, IFIT2, CXCL1, JUNB, SP110, ERG, TCEAL3, SLFN5, POMP, CLIC2, CFH, IFI35, ESM1, NFKB2, IGFBP4, NDRG4, GBP7, JAK3, LAP3, TAP1, SLAMF8, CA13, CMPK2, SOD2, PDCD4, UBTD1, MX1, H1-4, TIFA, UGCG, CXCL10, APLN, APOC3, B2M, CTSB, HLA-C, ADAMTS4, SLC29A3, PPDPF, CSF1, OPTN, CASP1, STAT1, RBCK1, OASL, TRAFD1, FABP4, CIB1, SLC15A3, RHOJ, PARP9, RIPK2, OAS2, HLA-B, CD274, SLFN11, HLA-DRA, GBP5, PSMB10, NOCT, TNFRSF10C, PANX1, FBXL15, CX3CL1, ABCB11, IRF7, WARS1, MX2, DDX60L, TNFAIP2, CPN1, CD74, CASP4, TEX44, CD40, BST2, EPSTI1, HAPLN3, NR2F2, IRF9, DDX60, ROBO4, IFI44, MLKL, HFE, ZFP36L1, ISG20, PARP10, IL18R1, CCL5, CCL20, THEMIS2, APOL2, ZFP91, GCH1, PML, TNFAIP8, KDELR2, CALCRL, HLA-F, CXCL11, LRCH2, IL33R, OAS3, FUCA1, SELE, NUB1, NUDT4B, ESAM, TBC1D1, TNFAIP3, CSF2RB, MANSC1, LDLR, PLEKHF1, PTGR3, SLC7A2, SQOR, PLSCR1, CTHRC1, COX6A1, DNAJA1, HSD17B11, SAMHD1, SHE, LAMP3, ADGRF5, CLIP2, SDC4, PLA2G4C, SEPTIN5, IFIT3, IFIH1, TAP2, ISG15, HYAL2, SLC12A7, PSMB9, LGALS3BP, ICAM1, SQSTM1, LIPG, NMI, CD38, DTX3L, MMP1, RIN1, RIGI
Column: mmc2.xlsx-STRINGDBinteractions-node1

Genes (73): TNFAIP3, TAPBP, CTSS, GBP2, TNIP1, SQSTM1, SELE, IFIT5, CCL5, OAS1, STAT2, PSMB9, UBD, ISG15, ICAM1, STING1, HFE, HLA-E, TRAF1, IDO1, PDCD1LG2, IFIT2, PARP14, GBP4, PSMB10, TRIM21, VWF, IFIT3, IFIH1, CXCL10, TAP1, ICOSLG, PARP9, CTSB, GSDMD, HLA-F, CX3CL1, IFI44, MX2, HLA-B, NNMT, TNFRSF10D, CXCL11, GBP5, TAP2, RIPK2, STAT1, HLA-DRA, CXCL1, HLA-C, OAS2, DDX60, IRF9, MX1, NFKB2, SAMD9L, CASP4, HLA-A, VCAM1, RRM2, OAS3, NMI, SP100, UBE2L6, CXCL9, STAT5A, IRF7, OASL, RELB, IFI35, PSME2, IFIT1, APOL1
Column: mmc2.xlsx-STRINGDBinteractions-node2

Genes (2190): NFYC, SORBS3, CPOX, HBA1, SAFB2, JUP, DDX46, MAN2B1, IARS1, ILF3, MCM7, PELO, THRAP3, COL2A1, COPG2, PSMD9, TNFRSF12A, RALY, CBX1, WBP11, IDUA, ATP5F1D, HSPA2, KRT13, EEF1G, ANXA6, H4C1, AFAP1, NMT1, IGF2BP3, CNN2, SDCBP, HK1, LOX, LRPPRC, CROCC, ATRN, EML4, GOT1, GLB1L, GSK3B, FUCA2, GPD1L, CRKL, ACIN1, ME2, EIF3C, ATP6V1G1, PREP, MVB12A, ACE, PLXNB2, MYG1, GIMAP4, PARK7, COPA, RPL27A, SLC25A3, PODXL, UGDH, RRP12, YWHAB, SIPA1, ANGPTL3, WDR1, CTSS, CAPN1, COL5A2, USO1, RAB1A, ADAMTS7, TYMP, ATG4B, TIMM13, CPD, CXCL11, SARNP, UROC1, PES1, CTBS, CALR, LANCL1, BTD, CTHRC1, F11R, DDX21, PPA2, AP3B1, GLS, TMOD3, CCT5, GSTO1, AKT1, ADIRF, NSF, FCGRT, NAP1L4, SF3A3, ATP6V1B2, PSMD14, DCTPP1, SEC61B, SKIC3, PRDX5, PUS1, PFDN5, NCBP1, MAP4, MDK, SELP, ACAT1, VCAN, NDRG4, PPT1, GNB4, RAB5B, F5, NPEPPS, COMMD1, DAZAP1, JPT1, ACAT2, HNRNPL, VAMP3, SNX12, ESD, ARSG, DMBT1, GSTM2, CTSL, SEPTIN10, ACP2, PKN1, PDCD1LG2, SRRM1, OTUB1, NAPA, RANGAP1, NQO1, BPGM, PHPT1, GDI2, DNAJC7, IGF2BP1, WFS1, ZNF207, AK3, ORM1, ANP32B, PKP1, FBLN1, SERPINB12, TKFC, UBXN1, CNDP2, PGP, MBTPS1, PRPF6, CTSC, PSMF1, FBXO22, ATG7, IGFALS, LSM6, MTHFD1, SOD1, CSNK2A2, PAPSS2, EPB41L3, SMARCA5, ALDH1A3, MAPK1IP1L, MST1, SKIC8, GARS1, HSPBP1, RAP1GDS1, CHL1, HLA-A, DKK3, MRC2, TARDBP, PLEC, SRSF10, NIT2, CYCS, SEC24B, DSC1, CAD, NT5E, NADSYN1, CPQ, HMGN1, ADSS2, NIBAN2, RAB5C, SEC23A, SCRN1, SEC22B, CTSD, PFDN1, GFM1, GDF6, API5, NAE1, SF3B4, SKIC2, IL33R, MAN2B2, NUDT4, UBE2G1, SERPINE2, OPA1, COTL1, SUCLG2, ADAM9, TBL1XR1, NUDC, ACLY, ELOB, TUBA1C, DDX39A, DLD, COX5A, PSAT1, ST6GAL1, PITHD1, QDPR, PRRC2C, ASMTL, PDPR, DAB2, L3HYPDH, ACADVL, MSN, CLUH, TSLIG3B, FBLN7, CAPG, RNASE1, SUB1, LMNA, GFUS, P3H1, HARS1, CRK, NCCRP1, NES, SH3PXD2B, MINPP1, PRSS23, POF1B, EMD, SFRP4, PSMD1, LSM7, KRT2, ARPC5L, SEMA6B, RPL34, CXCL2, FLNB, NPM3, DPYSL3, MMP1, CSTB, WASHC5, ACTN1, PSMD12, GP2, SERPINB8, UPP1, FAT4, CCT2, RPL10, VAPB, LDHA, NRG1, PCYT2, PABPC4, FHL3, CHMP4B, ACTL6A, CLEC11A, USP47, VASP, DECR1, IFI16, ARHGDIB, EIF3I, ATP5F1A, CRIM1, TXNDC9, NAMPT, MGP, CNOT1, AZGP1, TCN2, EXOC7, LAMC1, GSK3A, DNAJC9, PAK2, APEX1, EGLN1, SNTB2, SMARCC2, PSMD10, HADHA, ANXA5, TRAP1, CMBL, FDPS, CLEC14A, CYTL1, MYH9, GTPBP4, SCRN2, BMP1, LCAT, PARP4, EPS15L1, HLA-C, OXCT1, AHNAK, ANXA11, NTN4, ANXA7, TCP1, LAMC2, FLG, SMPDL3A, NIT1, SPTBN1, MYH10, ADAM10, FABP5, DUSP23, GLG1, TUBB1, KPNA6, RABGGTA, ICOSLG, ANGPTL4, WDR82, PITPNA, NPLOC4, PRKAA1, PRSS3, LYVE1, MCFD2, SCPEP1, SRP14, NPM1, ARHGEF2, FKBP3, PSMD3, ILKAP, KPNB1, KRT6B, LMAN1, HEXB, FAF1, SRRT, VTA1, CHTOP, ADA, PTPN1, UCHL3, EXOC5, UFL1, CC2D1A, PRKAR2B, U2AF2, CCL8, IGLL5, PDIA6, COL6A3, LYPLA1, ESAM, KLHL4, SNX6, DLG1, CDC16, UBE2Z, STX12, DIABLO, TAF15, NUDT5, LARP1, USP39, PGK1, PGM3, VPS45, CCL5, PRDX3, MSMP, COL11A1, ACOT13, SDC4, TOR1AIP1, CCT4, EPN1, PALD1, ICAM1, C11orf68, COLEC10, NOP56, FUBP3, CALU, CNRIP1, GDI1, RRM2, EML3, PALM, SEC16A, EPHB2, VTN, ACY1, RBM10, PFKM, SF3B6, ARHGEF1, YWHAH, FBN1, PLAA, THYN1, CYB5A, VPS13C, USP14, COL9A1, ACADM, PPP2R5D, IPO7, ASAH1, TIA1, HGFAC, IST1, CCT6A, RAB35, SRP72, HMCN1, SCARB2, PMM2, GNAS, AKR1D1, VBP1, JCHAIN, ALDH1B1, KRT5, PIP4K2A, TGM2, MARCKS, SPINK9, IL4I1, GNPDA2, TUBB6, AGRN, UTRN, GLRX5, ERP44, ENOPH1, RUVBL2, IVD, UBQLN1, EXOC4, MARS1, LCP1, ATXN10, EEF2, GSN, EIF2B1, RPL29, GORASP2, LTF, FLT4, FAT1, MFAP2, TTC38, PTGR1, NUP214, OAT, TOLLIP, VPS33A, SAP30BP, KRT85, PKN2, NUCKS1, ATP1B3, SNRPD3, ALCAM, FH, GUSB, PSMC1, ALB, PARP1, NOP58, ENG, LONP1, GEMIN5, RPL13, EIF2A, HOMER3, GLA, LZIC, STC2, TNFRSF1A, WASHC2A, CD55, KLC1, ADAMTS4, COL15A1, MCM3, ETFA, LAMA4, ACTN4, ARF6, IGDCC4, SSB, PTPRS, DDX6, RANBP3, MAGOHB, GPX1, DDB2, DIS3, TXN, NEU1, MMP14, HSPB1, PARVA, SUSD5, TXNDC17, VCAM1, CDK17, ABCF1, MYEF2, TWF1, CAPZA1, UGP2, SP100, SNCA, EPS15, DDX1, SHANK3, PAWR, DDX27, MAP1S, GALT, POLR1C, CIAO1, VPS11, C1QBP, CXCL1, SH3BGRL, MAP2K1, DTYMK, RPRD1B, LTBP3, TOP2B, CCT8, NUP93, WWTR1, ENPP1, SMARCE1, PPCS, HGS, RELN, LRP1, MSH2, MFGE8, S100A9, RALB, RECQL, PLXND1, GGCT, UMPS, EIF2B4, SPARCL1, DDX17, PSME3, RP2, TFPI, ENAH, SRM, XPOT, ITIH2, DBNL, IL6, FNTA, HADH, DDAH2, GAMT, SERPINE1, KRTDAP, FERMT2, GLRX3, RPL3, GBE1, EFNB2, H6PD, KCTD12, CHAD, LGALS3, STIM1, ARFIP1, NDRG1, CLIP1, CORO7, CLIC4, ARHGAP29, CDH15, ADAMTS13, CHORDC1, SPTAN1, DUT, HDHD2, GUK1, COL8A1, RAB21, RNF7, ILF2, TES, PGF, TRIP10, LGALS9, CSDE1, CALML5, APLN, USP7, MYO1E, PLCB3, EIF5B, PKLR, ANPEP, CTSB, TSLIG3A, PARVB, DST, FGB, FBLN2, PNPO, ARPC1B, GFPT1, PKHD1L1, LUC7L, SRSF5, CLU, STRAP, EGF, LTBP2, SERPINA10, PFKL, UAP1L1, CX3CL1, RPS14, TXNDC5, PSME2, CLIC1, NHP2, VPS25, TRA2A, VCL, CAST, HNRNPH1, TP53I3, SART1, RBM4, NEDD4L, BMX, EEA1, ACSF2, CALD1, ARF4, RAB3D, PXN, TAX1BP3, DDT, AKR1B1, GBP1, APEH, MDH2, MYOF, AIFM1, KRT14, STX3, GSTP1, ARHGDIA, GNPNAT1, STX7, HNRNPAB, KRT9, NCAM1, MAP2K3, FKBP5, ALYREF, TMEM132C, OXSR1, ELAVL1, TCERG1, PLA2G2D, PPP1R12A, DSC3, PSMC6, GATD1, CDC37, UBA3, CBX3, FAHD1, SERPINH1, UGGT1, LMNB2, FAM114A1, H1-10, MEAK7, DNASE2B, DLST, CPSF1, GBA3, DDX42, VPS28, FSTL3, LGALSL, CARD8, PLXDC2, TIMP2, MANBA, NAXE, FLG2, DCHS1, FHOD1, ECPAS, IPO4, ZNF185, HNRNPDL, ENO1, UBA1, TSPAN6, CTTN, PPM1G, FBL, SET, DHX15, PSMB1, TNC, CLSTN1, NUDT14, PTPRM, ARL2, BLMH, HIBCH, HPX, PRDX6, ITGA6, STUB1, RPA3, PRNP, SF3B1, GNAI2, CCT7, EIF4H, DPP7, DPYSL2, DKK1, CDKN2A, PHF5A, PPFIBP1, RPL4, PXDN, SYPL1, SHISA5, C8B, MT-CO2, CDSN, PRRC1, ANXA3, ECHDC1, SF3B2, CORO1C, SAR1A, XRN2, UBE2I, MTAP, TNPO3, LAMP1, AIMP1, AKR1C3, HSPA4L, S100A7, SGTA, HNRNPF, TARS1, RRAS, KRT77, AIMP2, SPOCK1, SLIRP, NRBP1, ACBD3, GAS6, C1QTNF1, RELA, MYO6, BCLAF1, PALMD, LMNB1, CELF2, SRGN, ARHGAP1, HPRT1, GRB2, PGD, LAMB1, PRKACA, DIPK2B, COL6A2, PSMB8, GAA, GANAB, PDLIM5, CXCL3, PGLS, SRPX, SNCG, BYSL, CBLN2, SNAPIN, PDIA4, B3GNT2, TRIM22, GRHPR, PCDHGC3, ECI1, HAT1, EIF5, TPI1, GSR, CCDC124, TUBB2A, A1BG, WDFY1, FAM50A, SDF4, SNAP23, TJP1, HUWE1, EIF6, HINT1, TJP2, PTX3, CANT1, TPT1, DNAJB4, TUFM, ISYNA1, KRT80, PDCD4, ATP6V1D, PRDX4, PGRMC2, TOP1, DKC1, ZC3HAV1L, ZNRD2, AK4, PEA15, COL14A1, LGALS1, PEPD, FUCA1, SELE, NPEPL1, PSPH, FAH, TK2, NRP1, RNH1, EFNA1, ALDH16A1, SEC24D, GIMAP7, LPP, DPP9, PMPCA, DYNC1LI1, CEP170, ACSS2, LIPA, NAA10, LGMN, ADD1, GAK, EML1, GLB1, DNAJC8, CYB5R3, PRPF40A, MMP2, DSG1, H2AC21, PAAF1, ADAM15, DNM2, G6PD, KRT7, IDH1, RNPEP, NRP2, BDH2, WDR26, AXL, CSE1L, THBS1, CAVIN3, RTCA, WDR77, PPAT, TPD52, BOP1, ANGPTL2, VAT1, YBX3, RPN1, CFI, SPR, DDX3X, ART3, RHOG, PFN1, PPM1F, NIPSNAP1, KIF5B, SPECC1L, NCSTN, MDH1, FLRT2, EIF3H, EIF3F, LSM2, PA2G4, FKBP10, SNX5, PYCARD, KHDRBS1, SQSTM1, COPS8, CCS, RPL5, PLOD3, EDN1, ANXA1, CRTAC1, MPST, CTPS1, LAMB2, ACO2, ROBO4, LYPLAL1, IGFBP2, UCHL1, PPP1CC, UBE3C, PRDX1, SEPTIN9, ATL3, NOP2, DPYS, TWF2, HIKESHI, RPS4Y1, CHID1, NNMT, IGFBP4, MYBBP1A, PSMB6, C1QTNF5, B4GALT5, KRT6A, LTA4H, RBBP9, LASP1, MTREX, DHX16, HIBADH, NUCLEOLIN, CAPZB, UBE2A, FASN, TF, SEMA3F, KRT1, HNRNPA2B1, CRIP2, PDLIM1, GOT2, PCMT1, TIE1, TOMM34, TPMT, CD109, NEO1, MVP, CD81, BCR, SFXN3, PEBP1, PDCD10, NRDC, MRPL12, RPS4Y2, IQGAP1, KRT18, CTSA, GNL1, AP1G1, ATP6AP2, PLAU, RPS27L, CXCL9, CS, TIPRL, GYS1, ATP6V1F, RBM39, PPP2R5A, G3BP1, CNOT12, VARS1, TNF, UXS1, NAPRT, PDCD5, RBX1, NUCB2, EBNA1BP2, FLNA, IDH2, GSTM3, IDE, GALK2, LYZ, HGD, ETFB, EDIL3, PROCR, HCLS1, TUBG1, COL3A1, PPID, ABI3BP, ANTXR1, CKAP5, GLO1, HADHB, NAGK, SEPTIN2, RCC1, ZYX, CSTF3, PYGB, SEC31A, UBA6, MCM6, VAPA, ATOX1, BOLA2, TIMD4, CARS1, XPO1, DDI2, PSMB2, RARS1, MEGF10, DYNC1LI2, SEC13, FN1, LRRFIP2, IMPDH2, STXBP3, CIAPIN1, ANGPT2, RBMX, PRKCSH, SEC14L2, HMOX2, VPS35, PDLIM4, PTK7, GYG1, DARS1, RPS6KA3, CD9, FGF2, CNTN4, ALDH7A1, SNRNP200, RAD21, PSMB7, CHD4, SYNCRIP, PSMD6, SBSN, ERP29, NEK9, RBM12, PGM2L1, ARHGAP17, PRKDC, CALML3, TXNL1, COPG1, GALNT1, UBAP2L, GET4, SMAP1, CNN3, RPA1, CDV3, FIP1L1, TFF3, GPX4, MASP1, HEBP1, GALNS, AP2A1, ATXN2L, RUVBL1, THUMPD1, NMT2, AKR7A2, RO60, YIPF3, COPS6, COL18A1, SEMA4B, ITPA, TIAL1, AHCY, GON7, SCLY, GNS, ABCE1, USP5, GTF2I, BIN1, CXCL8, LUZP1, PTK2, GCLM, PPP2CB, B2M, EFNB1, APLP2, PCDH1, SNX1, MATN3, ELP1, EPHX1, PRMT5, TPP1, PPA1, BGN, ACYP1, THOP1, CCDC25, ALDH1A2, SUPT6H, AK2, XPNPEP1, TPD52L2, EPB41L2, TIMP3, COL21A1, PURB, TRIM47, RPL9, EPHX2, NUCB1, PLS1, CTSZ, SEMA4G, CCN2, CAT, MTDH, PLCG1, NUDT9, ITGAV, STIP1, CSRP1, COPE, PHB2, GBF1, NUDCD1, ME1, GSPT1, AKR1A1, HAPLN3, GNL3, MAVS, ALDH9A1, GCN1, CACYBP, AP1S2, MTA2, TXNRD1, ACP1, REXO2, DBI, TRIOBP, F13B, DDX5, ADH5, LUC7L2, PTPN23, FERMT3, SELENOH, TRIM28, CHMP4A, CNOT10, MT1E, CAP2, PDCD6IP, RTRAF, ANXA4, COL6A1, CUL3, TOMM70, TGFBR3, TKT, DNAJA1, PMPCB, FSTL1, KRT19, PECAM1, GPI, EIF1AX, DERA, ESYT1, SMAD3, NID2, GMPPB, MCM5, TBC1D13, NECTIN2, CRTAP, EGFR, COMP, NUDT2, CAVIN2, TUBA4B, PSMC3, SEC23B, CUL5, DCTN5, HTRA1, ISG15, WDR44, NIF3L1, CMPK1, AKAP8L, LARS1, PDIA5, PRG4, SF3A1, XPO7, ACO1, VCP, AMPD2, COPS2, SNRK, FLNC, COMMD5, PTPRZ1, GSDMD, AFM, GLRX, ACTR1A, PYGM, DCD, NASP, SFPQ, COL4A2, IGF2BP2, XRCC6, FAM3C, POLR2B, PITRM1, H1-4, C1QTNF3, LYPLA2, GNPTG, PGAM1, S100A13, BCAT2, PTBP1, TNFRSF6B, CTNNA1, FBN2, NAA25, AARS1, HAL, HCFC1, POLR2H, SRRM2, KPRP, CCDC6, COPS5, TCOF1, ARF5, NAT10, PAPSS1, CDH13, CUL4A, ALDH1A1, PRKAR1A, DOCK6, UFD1, BZW1, PTPRD, FTL, DNAJC13, KRT3, DYNLT3, CSTF1, RPL35, TACC1, RAB7A, RSU1, CD63, SERBP1, CSTF2, PCBP3, SMURF1, KPNA1, ERC1, ROBO1, PMVK, DCAF8, CD2AP, XRCC5, CACNA2D1, BAG6, PSMA7, PDGFB, SMPD1, ZC3HAV1, SOD2, TSNAX, AHSA1, PGM1, OGT, RIGI, PNN, MIX23, CSPG4, ADISSP, SNRPA1, VPS37B, SVIL, DCTN2, CILP2, TEK, CHMP2A, RTN4, CLEC3B, RANBP2, CDH24, ATP5F1B, HSDL2, HSP90B1, PDHB, UBFD1, DAG1, THBS3, IRGQ, FSCN1, RAB2A, TAGLN2, SNX2, VPS4B, VPS29, EIF1AY, BCAR1, COPB2, PDLIM7, NHLRC2, CHST14, HRNR, BCAM, NME1, AP1B1, CTSF, AAK1, GMPS, C1R, HSD17B4, FBLIM1, PPP6R3, ITGB3, TNXB, EFEMP2, CSK, DDAH1, F13A1, PRCP, LTBP1, AKAP12, MLKL, LRRCC1, OPTN, CST3, PRPF31, GLCE, ADAM17, MASP2, CADM1, HMOX1, GMDS, HEBP2, MANF, CARM1, DHX9, SULT1C4, GAR1, HPSE, APOM, PIP, SH3KBP1, GRN, DDOST, NXN, MAP4K4, SLC38A10, ICAM2, ABI3, AGL, CXCL16, TPR, IL36G, ATP1A1, MT2A, LAMA5, TSG101, PML, PCOLCE, WARS1, EIF2S3, C5, PPIB, CBX5, GSTK1, CTBP1, TRAPPC3, GMFG, MRE11, PEF1, CLN5, IARS2, INF2, DOCK9, HNRNPH2, GOLGA3, PLD3, BASP1, GMPR, CBLN4, ADSL, PTRHD1, RPL6, LIPG, RBM3, ECH1, LAMB3, SUGT1, ADAMTS1, ACP5, CRYZ, DFFA, IGBP1, GNG12, BPNT1, POLR1D, AP3D1, TGFBI, HMCN2, HOOK3, VIM, RABIF, STAT1, PCID2, GPS1, JAG1, PPP3CC, TMEM109, PLOD2, STAT3, TPM4, DBN1, MOB4, HNRNPM, ARHGEF7, ADAR, NHERF1, DCTN1, A2M, PAIP1, MAPRE2, IL1RAP, CAPNS1, RPL36AL, UBL4A, MAPRE1, CUL1, TXNDC12, BCL10, UAP1, GMPPA, ATP6AP1, DR1, METAP1, EFEMP1, SCP2, ARPC5, RNF213, PHAX, HSPA13, FNBP1L, VAMP8, COL5A1, DNAJC3, GALK1, RRBP1, PDXK, CPNE1, ERI1, ADD3, ATF6B, HNRNPK, HSPD1, EHD4, PALM2AKAP2, CNP, GIT1, BAX, COL4A1, KHSRP, CSTA, CXCL10, LRRC59, PLOD1, COPB1, CELF1, RASIP1, BMP2, EFHD2, MAP2K2, RAB8B, AGA, LTBP4, CHST3, NAA15, PLAUR, SUPT16H, PSMD4, GIMAP8, FARSB, TMPO, AHSG, UPF1, GNA11, CLSTN3, CTNND1, RMDN1, CUL4B, TWSG1, SMS, ALDOA, NOTCH3, GART, KRT16, MGAT5, CD59, ADPRS, RPS2, MAT2A, RANBP1, ANKRD30A, UNC45A, LYAR, DYNC1H1, PYCR3, COX5B, NAGA, APP, GLUD1, GAPDH, EPHA4, VEGFC, REEP5, CZIB, SNRPB2, EPHA2, SRP9, ANP32A, EHD1, BCL2L1, LXN, STAM, ETHE1, FAM120A, FN3K, FABP4, PRMT1, KRT10, ENO2, VWF, PSMB4, AGFG2, SRI, STAU1, G3BP2, TPP2, CLTA, CILP, SERPINC1, LRRC40, APRT, ABCF2, MAP1B, PTPRG, PCBP2, MMRN2, MACF1, NIPSNAP3A, NUBP1, IFT27, NOTCH1, FTO, MGAT1, OSGEP, FAM107B, HP, ADAMTSL4, SRP68, PPIA, ITGBL1, CUTA, BROX, CD99, CDC42BPB, BCCIP, ATIC, KPNA4, SERPINB9, LDHB, RCC2, CUTC, SIAE, FCGBP, TRIM25, PCYT1A, GALNT2, UBA2, PPP2R1A, ARHGAP18, NDRG3, ALAD, RNASET2, MGLL, HAGH, VPS26B, FDXR, CBR3, EIF4A3, YAP1, SRPX2, CYFIP1, NKPD1, PTPRK, RBM17, MYO1C, AGFG1, DNASE2, LIMD2, TRIP6, NME3, ZNF428, GALM, MAGED2, H3-7, MCAM, HMGA1, FLT1, SRSF11, CAPZA2, PTPN11, GDF15, FST, EXOSC4, TBCA, DPP3, PTPN12, MMS19, HNRNPR, APMAP, ELMO1, PAM, FLII, CAPN2, MIF, MRTO4, C11orf98, PCNP, PAICS, SLURP2, EIF4B, CPPED1, GBP2, AP2B1, IGFBP6, SNX9, MIA, EIF3A, CBFB, SWAP70, ECI2, RPL21, UBE2R2, SAMHD1, AK1, PTTG1IP, MATR3, ACOT7, SERPINB6, H1-5, ITGA2, SEC24C, SEC23IP, FGFR1, CAPRIN1, NONO, PPP6C, AHNAK2, KIF13B, RAD23B, SNRNP40, BST1, BLVRA, PKM, MAN2A1, SPART, TBC1D24, GLIPR2, TXLNA, KPNA3, HNRNPA3, TP53BP1, NBL1, SULF2, PDCD6, KRT23, PLA2G15, HIP1R, RALA, ARG1, ABHD10, ARL6IP1, PSMD5, PROS1, DCPS, DNPEP, HERC4, PDE2A, GCLC, DDX23, U2SURP, TFAM, RAB10, BTF3, SART3, CAMK2D, USP15, PCYOX1, EIF2S2, MAN1A1, GRPEL1, TOM1, GNPDA1, IMPA1, SARS1, HDGF, UBR4, ECM1, PTPA, PLEK, SHMT2, STAB1, MAPK14, GGH, UROD, PRKAR2A, ASRGL1, FARSA, BCAP31, NOS3, EZR, CD93, PSMD13, SAFB, CRISPLD1, NT5DC1, SNAP29, SUPT5H, BMP6, SHBG, SND1, CRYZL1, NUDCD3, ARRB1, NECAP2, MRI1, CAP1, SLTM, NARS1, APOA2, ITGA5, PTPRB, NECTIN1, RPL22, PSMD7, CANX, CCL14, DYSF, PLIN3, TMSB10, CARD16, MET, JPT2, PNP, EIF3B, MACROH2A1, ABHD14B, LIMA1, HHIP, EIF3J, PCDH12, TRNT1, OSBP, PSMB5, STOM, DCTN4, DEK, SON, EEF1D, P4HB, TRIM21, DIAPH1, FEN1, FUBP1, AIP, PGM2, ANP32E, GMPR2, DOCK4, COL12A1, SRSF9, NRCAM, EHD3, IPO9, RAB3GAP2, RAB14, POP1, CTNNBL1, OSTF1, UCHL5, RSL1D1, NUMB, LSAMP, APPL1, NPC2, FN3KRP, SULT1B1, TATDN1, KPNA2, STC1, TFG, HLA-B, PITPNB, GBA1, NUMA1, SERPINB1, CAVIN1, H1-3, FAHD2A, PPP2R2A, CCL20, MATN4, IDH3A, CAV1, MAT2B, STXBP2, TINAGL1, EXOSC2, QARS1, NCAM2, LRRFIP1, PDAP1, FLOT1, PBDC1, AMDHD2, SORBS2, LAMP2, DENR, GOLM1, TXNL4A, CCL2, PSMG2, VPS4A, CST6, TBCB, DUSP3, ITGB1, ROCK2, CMAS, RPS15, PSPC1, USP9X, EIF2B5, PUS7, CASP3, MYH14, NRAS, DYNLRB1, HNRNPA0, RAB33B, S100A16, IFNG, OAF, EWSR1, ITM2B, ERAP1, DNASE1L3, ASL, TFPI2, DCTD, PLTP, CP, PPP1R7, FKBP4, ALDOC, SERPIND1, ROCK1, KARS1, YWHAG, HMGA2, SGSH, CCAR2, SNRNP70, CDH11, HMGB3, HNRNPUL2, QSOX1, HNRNPC, TLN1, RCN1, CCT3, EPB41, LIMS1, GALNT7, ATP6V1A, HSPG2, LAP3, GLTP, EPRS1, OLA1, B4GAT1, TNFAIP3, GPX3, POLR1G, YES1, KYAT3, ACAA2, GM2A, GSPT2, INPP1, SUCLG1, MCM2, CASP14, FHL1, WDR43, FTSJ3, CRYL1, EXTL2, SF1, ABRACL, RPL7, ALDH2, SH3GL1, ABI1, PACSIN2, NUP50, SLK, NLN, HDAC2, KRT78, CCAR1, CIRBP, BID, MMP10, NANS, RRM1, RPA2, EHD2, FHL2, TFRC, SORD, PLPBP, SSBP1, ADAMTSL1, RPL14, ARCN1, CD151, CDH2, PLVAP, LMAN2, CPSF7, NID1, NSFL1C, RAB6A, COX6B1, TIPE3, NHERF2, HDGFL2, BZW2, RPS17, EIF4G1, LRRC47, LBR, B4GALT1, INHBA, SETD3, FTH1, DNM1L, FAM20C, MTMR6, CPE, PGLYRP2, HNRNPUL1, CCN1, POSTN, STK24, SCFD1, ADM, RAI14, ARFGAP1, EPHB4, HEXA, IGF2R, KTN1, PFKP, FMNL2, EIF2S1, CORO1B, CKAP4, DNAJB1, SEMA7A, CSF1, ZRANB2, CFH, ECHS1, PSMA1, PPP5C, LAMA2, CASP7, BCAT1, CDH5, MYDGF, PIR, PUDP, RECK, RRM2B, AAMDC, RNASE4, RPL13A, SAE1, TTLL12, PAFAH1B1, RNMT, S100A8, NPTX1, PRDX2, SSRP1, AEBP1, CBR1, ARSB, BAG3, PICALM, RAD50, PDIA3, ARSA, HYOU1, NUDCD2, HNRNPH3, BCAS2, SBDS, PVR, HNRNPD, TTC1, ANKFY1, HP1BP3, EEF1E1, COPS7A, MAPK3, POFUT4, KIFBP, IL6ST, HDLBP, IGFBP7, MPI, GNAQ, S100A6, ALDH1L1, TIMP1, BRK1, AP2A2, MGAT2, VDAC1, ESM1, NOTCH2, NCOA5, HNRNPU, GASK1B, GIPC2, PSME1, CUL2, PPP4R1, EDC4, ATP5PO, MMRN1, NCKAP1, CPNE3, GLOD4, TIGAR, RPLP2, LSM14A, CNPY2, ZPR1, PDGFRL, ADK, VAMP5, DCTN3, DSP, IPO5, PRXL2A, PLBD2, CARHSP1, LOXL2, PSAP, S100A11, GSS, NCK1, HSPA5, EML2, PFAS, SEC24A, HYI, HNRNPLL, PLS3, PLAT, LDHAL6B, BLVRB, C12orf57, TGM3, EXOC2, CCDC50, APOB, KRT4, TNFSF15, NME2, IFI30, TALDO1, YARS1, HSPH1, NSUN2, NAGLU, PPP1R13L, PRPF8, GGPS1, SRSF6, HSPA4
Column: mmc2.xlsx-EarlyTimeExp_Secretome_LFQ-Genes

Paper: PMC12396245
